Paper: PMC7168749
Gene lists read by software from the paper's tables and supplementary files (Rummagene). Names were converted to human gene symbols, whatever the organism studied; row order is not kept.

Column: v1.xml-Table_3-Gene
Genes (12): ELOVL6, LDLR, FADS1, ELOVL2, SCD, CETP, FASN, LIPE, FFAR4, FADS2, CD36, LPL
